Gene lists read by software from the paper's tables and supplementary files (Rummagene). Names were converted to human gene symbols, whatever the organism studied; row order is not kept.

Genes (23): CBLN1, CLEC5A, CPQ, DCTD, DIRAS3, EMP3, EPC1, FBXO17, FUCA2, IZUMO1, LAMB4, LGALS8, MACROH2A2, MDK, NFKBIZ, NSUN5, QNG1, RANBP17, RBM17, SEPHS1, SINHCAF, SLC25A20, VASN
Column: 12885_2018_4680_MOESM3_ESM.docx-0-Gene
Caption: four validation cohorts, comprising a total of 833 HGG cases, are described in Table **1**  Table S1. The top 50 most significantly correlated genes with survival in the TCGA cohort. (DOCX 25 kb)

Genes (24): ARL9, BMP2, CHL1, CLIC1, CMYA5, CSTF2T, DKK3, DYNLT3, EFEMP2, EFNB2, FKBP9, GDI2, GPRASP1, HDHD3, HVCN1, IDS, LGALS3, MTHFS, NUDT5, PRTFDC1, RARRES2, SLC43A3, TENT5A, WAC
Column: 12885_2018_4680_MOESM3_ESM.docx-0-Gene_1
Caption: four validation cohorts, comprising a total of 833 HGG cases, are described in Table **1**  Table S1. The top 50 most significantly correlated genes with survival in the TCGA cohort. (DOCX 25 kb)

Paper: PMC6069786
